Gene lists read by software from the paper's tables and supplementary files (Rummagene). Names were converted to human gene symbols, whatever the organism studied; row order is not kept.

Genes (5): HP, SEMG1, SERPINB1, SI, TGM1
Column: apps.1300064.nxml--Island
Caption: Government Island Islet (1 individual). GPS coordinates for each individual can be found in **Appendix 1**  Locality information for Sagina nodosa individuals sampled in this study from Isle Royale National ParkBPEILINGSGSGISITI

Paper: PMC4123380
